Paper: PMC11884797
Source: Rummagene, which extracts columns of genes from supplementary tables. Genes are given as human symbols even where the study used another organism, and not in the table's order.

Column: NIHMS2047170-supplement-1-s2_0-S0969996123001894-mmc2.xlsx-Suppl_3-Unnamed_5
Genes (13): BACH2, BLNK, CACNA1S, CTSH, ETS2, FCRL1, HLA-DQA2, INO80E, MAMSTR, MARK3, PHOSPHO1, PLXNC1, PVR
